Paper: PMC4062056
Gene lists read by software from the paper's tables and supplementary files (Rummagene). Names were converted to human gene symbols, whatever the organism studied; row order is not kept.

Column: gm542-S1.xlsx-TS3-Unnamed_3
Caption: A total of 3,044 KORA F4 samples were profiled using Biocrates AbsoluteIDQ Kit p**1**  Additional file 1: Table S1Description of study samples. Table S2. Characteristics of metabolites analyzed in this study. Table S3. SNP quality metrics in KORA and TwinsUK. Table S4. Metabolite-lipid correlation metrics. Table S5. Results of conditional analysis. Table S6. Results of Mendelian randomization. Table S7. Results of structural equation modeling. Table S8. Skewness of metabolites in 38 significant SNP-MET-LIP sets tested  Click here for file
Genes (89): BRAP, MC4R, OSBPL7, UBE2L3, MTARC1, LRP1, SBNO1, LIPC, LCAT, TRIB1, ZNF648, ABCA1, NAT2, ANGPTL3, GPAM, HMGCR, SPTY2D1, RAF1, KLHL8, CILP2, PLA2G6, KLF14, PINX1, MYLIP, MAP3K1, ABCA8, CYP7A1, PLTP, MLXIPL, MVK, ZNF664, ANGPTL4, FRK, FRMD5, COBLL1, LDLR, IRS1, CETP, GALNT2, STARD3, SLC39A8, CTF1, MAFB, PLEC, NPC1L1, LILRA3, TOP1, LPL, APOA1, LRP4, NYNRIN, APOB, EVI5, APOE, PPP1R3B, ILRUN, GCKR, TTC39B, HPR, LDLRAP1, UBASH3B, RAB3GAP1, HNF1A, ERGIC3, CYP26A1, SORT1, PCSK9, CITED2, ABO, HNF4A, LIPG, DNAH11, MSL2, PDE3A, CAPN3, HFE, LACTB, TIMD4, CMIP, PABPC4, ARL15, JMJD1C, TYW1B, PGS1, AMPD3, TRPS1, SCARB1, LPA, ST3GAL4
